Source: Rummagene, which extracts columns of genes from supplementary tables. Genes are given as human symbols even where the study used another organism, and not in the table's order.

Genes (29): RREB1, ZBTB38, TET2, LMO1, MTHFR, SLC38A4, YAP1, CAPRIN2, PTPRJ, BCAR1, IGF1, MTNR1B, EBF1, ZFP36L2, ADCY5, CRTC3, PLCE1, SLC25A37, NLRP11, NOS3, GCK, INO80, NFILZ, YKT6, PHACTR4, IGFBP3, SH2B3, NLRP13, GLIS3
Column: 41598_2025_10415_MOESM3_ESM.xlsx-ST1-Unnamed_4

Genes (9): PLCE1, SH2B3, MTHFR, GLIS3, TET2, NLRP11, MTNR1B, NOS3, INO80
Column: 41598_2025_10415_MOESM5_ESM.xlsx-ST9-Unnamed_4; 41598_2025_10415_MOESM5_ESM.xlsx-ST9-Unnamed_6

Paper: PMC12313924
